Paper: PMC12890494
Gene lists read by software from the paper's tables and supplementary files (Rummagene). Names were converted to human gene symbols, whatever the organism studied; row order is not kept.

Column: jciinsight-10-197308-s115.pdf-2-Gene
Genes (9): C19orf47, CBFB, ESCO1, MBNL1, NME7, PAXBP1, SMIM7, TIA1, ZNF225

Column: jciinsight-10-197308-s115.pdf-3-Gene
Genes (15): ANKIB1, ARAP2, CDK13, CYTH1, FAM9C, FNBP1, GRK6, NIBAN1, PDS5A, PHACTR2, PRKRIP1, RASGRP1, SCAPER, STIM2, SUSD6
